Paper: PMC11541539
Gene lists read by software from the paper's tables and supplementary files (Rummagene). Names were converted to human gene symbols, whatever the organism studied; row order is not kept.

Column: 42003_2024_7120_MOESM3_ESM.xlsx-fig5f_screening_iso_dose-PlateId
Genes (6): EXOSC2 EXOSC9 EXOSC10 EXOSC6 EXOSC1 EXOSC8
